Paper: PMC11505808
Gene lists read by software from the paper's tables and supplementary files (Rummagene). Names were converted to human gene symbols, whatever the organism studied; row order is not kept.

Column: biomolecules-14-01267.nxml-Table_5-Target_Name
Genes (10): ABL1 ADORA1 DBH DRD1 FLT1 FLT4 PTGS1 SCNN1B SLC7A11 TUBB1
